Source: Rummagene, which extracts columns of genes from supplementary tables. Genes are given as human symbols even where the study used another organism, and not in the table's order.

Genes (11): HCAR2 HLA-B HLA-C HLA-DPA1 HLA-DQA1 HLA-DQB1 HLA-DQB2 HLA-DRB1 HLA-DRB5 NLRP11 RAET1E
Column: bsr-37-bsr20171263.nxml--Gene_symbol
Caption: results of variant and gene level association test for each subgroup were listed in **Table 3**  Association of variants and genes with HBV associated with HCCHLA-BHLA-CHLA-DPA1HLA-DQA1HLA-DQB1HLA-DQB2HLA-DRB1HLA-DRB5HCAR2NLRP11RAET1E

Paper: PMC5725607
